Paper: PMC10031006
Source: Rummagene, which extracts columns of genes from supplementary tables. Genes are given as human symbols even where the study used another organism, and not in the table's order.

Column: Table_2.docx-0-Downregulated_genes
Caption: were 13 upregulated and 21 downregulated genes (P < 0.05) ( Figure 2C and **Table S2**)  The upregulated and downregulated NAM metabolism-related genes  Click here for additional data file
Genes (21): PTGS2 BST1 NMNAT3 NMRK1 NMRK2 NT5C1B NMNAT1 ENPP3 PARP8 AOX1 PTGIS NT5C2 PARP4 RNLS CYP8B1 NT5C1A NAMPT NMNAT2 NT5E CD38 NNMT

Column: Table_2.docx-0-Upregulated_genes
Caption: were 13 upregulated and 21 downregulated genes (P < 0.05) ( Figure 2C and **Table S2**)  The upregulated and downregulated NAM metabolism-related genes  Click here for additional data file
Genes (13): PNP NADSYN1 QPRT NT5C3A NT5M PARP9 NAPRT ENPP1 NT5C NAXE PARP10 NAXD PARP14

Column: Table_1.docx-0-NAM_metabolism-related_genes
Caption: Based on the two NAM metabolism-related gene sets, we identified 42 NMRG ( **Table S1**)  A total of 42 NAM metabolism-related genes used in this study  Click here for additional data file
Genes (21): NMRK1 ENPP1 CD38 NADK NT5E NT5C1A NT5M NT5C NNMT NT5C3A NMNAT3 NAMPT AOX1 NMNAT1 NADSYN1 BST1 NT5C2 ENPP3 NMNAT2 NT5C1B NNT

Column: Table_1.docx-0-NAM_metabolism-related_genes_1
Caption: Based on the two NAM metabolism-related gene sets, we identified 42 NMRG ( **Table S1**)  A total of 42 NAM metabolism-related genes used in this study  Click here for additional data file
Genes (21): NAPRT PARP9 PARP16 SLC5A8 CYP8B1 PARP8 NUDT12 QPRT PARP14 PTGS2 SLC22A13 PNP NAXD PARP6 PARP10 RNLS PARP4 NADK2 NAXE NMRK2 PTGIS
